Paper: PMC9662923 (part 2 of 2)
Source: Rummagene, which extracts columns of genes from supplementary tables. Genes are given as human symbols even where the study used another organism, and not in the table's order.

Column: can-21-0086_table_st2_suppst2.xlsx-Table_S2B-gene
Genes (481): ABCA2, ABCF3, ABL2, ACACA, ACLY, ACTR1B, ACTR2, ACVR1, ADAMTS6, ADCY10, ADNP2, ADPRHL1, ADRM1, AFG2B, AKNA, ALK, ALPK3, AMDHD2, ANAPC1, ANKS6, AP1B1, APBA3, APOL1, APOL6, ARB2A, ARC, ARF3, ARID4B, ARK2C, ARL16, ARL2, ARMC5, ARMC7, ARRDC3, ASAH1, ASS1, ATOH8, ATP2A3, ATP8B4, B3GNT4, B4GALT6, BAZ2A, BCL11A, BIN1, BIRC6, BIVM, BLTP2, BMP1, BMP2K, BMPR2, BNIP2, BOD1, BRCA1, C12orf43, C1D, C1QTNF7, C5orf24, CACNG1, CAD, CAMK4, CCDC125, CCDC137, CCDC34, CCDC66, CCDC68, CCDC69, CCNE2, CCNG1, CD40, CDC42EP3, CDH1, CDHR5, CDK18, CDR2L, CDS1, CEL, CENPP, CEP152, CGREF1, CHD1, CHMP6, CKAP2L, CLCN2, CLVS1, CNTROB, COMMD1, COQ7, CORO2A, CRBN, CRISPLD2, CRNKL1, CSH2, CSMD1, CSRNP3, CSTF1, CTNNAL1, CUTA, CXCR4, CYB5D2, CYC1, CYP27A1, DBF4, DBR1, DCAF13, DCAKD, DCPS, DDX59, DEGS1, DHFR, DIS3L, DNAJA4, DNAJC30, DOCK3, DPEP3, DPF2, EDNRB, EFCAB6, EFR3A, EHD4, EIF3J, EIF4G1, ELOVL4, EMILIN3, EPHX1, EPPK1, EPRS1, ERAP2, ERI2, ERP29, ESCO1, ESRRA, EXD3, EXOSC4, EYA1, FABP6, FADS2, FAHD2B, FAM153A, FAM161A, FAM169A, FAM178B, FANCC, FBXO38, FGF12, FHIP1A, FKBP10, FNIP1, FOXK2, FOXP4, FRMD3, GALNT3, GALNT5, GAN, GEMIN4, GEMIN5, GGA3, GGT1, GH2, GMIP, GNL2, GPATCH1, GPHRA, GSDMC, GTF2E2, GTF2F1, HAUS2, HBEGF, HCFC1R1, HCN3, HEMK1, HERC1, HERC2, HFE, HHAT, HMBOX1, HNF4A, HNRNPA0, HOOK1, HRNR, HS3ST3B1, HSF4, HSPA4L, HTRA2, HUS1B, IFI35, IKZF4, INPP5F, IPO11, ISLR2, ISOC1, ITGA2, JMJD4, KATNAL1, KCNK7, KDM5B, KIAA0753, KIAA1755, KIF16B, KIF4B, KIFC2, KIR2DS4, KLF4, KLF9, KLKB1, L3MBTL4, LECT2, LHFPL2, LIAT1, LIPG, LMLN, LNPEP, LONP1, LPP, LRBA, LRRC14B, LRRC37A3, MAB21L4, MAGEL2, MAML3, MAN2A2, MAN2B2, MAP3K13, MAPK6, MARVELD2, MAST4, MBIP, MCF2L2, MDGA1, MED1, MED11, METTL8, MFSD6, MIF4GD, MINPP1, MKNK1, MLLT6, MOCOS, MOCS1, MOCS3, MPHOSPH8, MPRIP, MRPL53, MRPS2, MRPS5, MSH2, MSH6, MTHFD2, MTIF2, MTRF1, MTUS1, MUC2, NAGLU, NASP, NAT1, NBN, NCEH1, NCOA3, NCOR2, NDUFAF1, NEK4, NEURL4, NF1, NFIC, NMU, NOMO1, NOP10, NPC1, NPEPPS, NQO1, NR2C1, NRBP2, NSUN2, ODC1, OPRL1, OTUD7B, OXCT1, PBX1, PCDHA5, PCDHGA11, PCDHGA5, PCMTD1, PDE4D, PDE4DIP, PDGFC, PDK1, PER1, PEX13, PGAP1, PGPEP1, PHF10, PIGN, PIK3R1, PLA2G4F, PLD2, PLRG1, PNPLA6, POC5, PODN, POLK, POLR1A, POLR1B, POLR1D, POLR3C, POLR3F, POP1, PPFIBP1, PPIH, PPIP5K2, PREPL, PRKCA, PRNP, PROCR, PRPF18, PRSS53, PSMC5, PSMG2, PTCRA, PTGES2, PXDN, QSER1, RAB28, RAD52, RAD54L, RALY, RANBP2, RBM25, RDH14, RDH5, RHBDL3, RHOBTB2, RIOK3, RNF125, RNF135, RNF157, RNF213, RNF220, RNFT1, ROCK1, RP1, RPAP1, RPL17, RPRD1A, RPS12, RRP7A, RTN3, RTN4RL1, SALL1, SAMM50, SCRIB, SDHAF2, SEC24D, SEPTIN10, SERF1A, SERPINB4, SERPINC1, SETD1A, SFI1, SGTB, SH2D4A, SH3GL1, SLAIN1, SLC10A1, SLC12A2, SLC16A13, SLC19A2, SLC20A2, SLC22A4, SLC26A11, SLC38A7, SLC39A14, SLC43A2, SLC7A11, SLC7A4, SLC8A3, SLFN5, SLFNL1, SLURP1, SMAGP, SMC2, SMC4, SMCHD1, SMN1, SMN2, SMPD3, SNAPC3, SNCAIP, SNTA1, SNUPN, SNURF, SNX24, SORD, SPARC, SPATA31H1, SPINT1, SPPL2A, SPTAN1, STAT3, STK4, STRC, SULT1A2, SYCE1L, TANC2, TBC1D10A, TBC1D3G, TBC1D3H, TBX6, TCF12, TDG, TDRD5, TELO2, TENT5A, TENT5B, TGIF1, THEM4, THRAP3, TIMM22, TLX3, TMEM125, TMEM177, TMEM79, TNK2, TNN, TNRC6B, TNRC6C, TOM1, TOP1MT, TRAK1, TRHR, TRIM3, TRIO, TRIT1, TROAP, TSLIG3A, TSNAXIP1, TSSC4, TTC14, TTC27, TTC31, TTF2, TTLL12, TUBGCP6, TUFT1, TXNDC17, TYMS, TYRO3, UBE2D3, UBXN6, UCKL1, UGGT2, UNK, VCPIP1, VKORC1, VPS35, VPS45, VSIG10, VXN, WDR19, WDR75, WFIKKN1, WFS1, WIPF2, WNK2, XPO1, YTHDC1, ZBTB12, ZC3H18, ZFPM1, ZG16B, ZNF143, ZNF18, ZNF214, ZNF501, ZNF518B, ZNF536, ZNF563, ZNF609, ZNF638, ZNF704, ZNF846, ZP2, ZWILCH

Column: can-21-0086_table_st2_suppst2.xlsx-Table_S2C-gene
Genes (1413): A2M, AADACL2, AARS2, ABCA1, ABCA2, ABCA9, ABCD4, ABCF3, ABCG8, ABHD1, ABI3, ABL2, ACACA, ACADL, ACOT1, ACOT2, ACSL1, ACSM5, ACTL7A, ACTN1, ACTR10, ACTR1B, ACTR2, ACVR1, ADAD1, ADAM29, ADAM30, ADAMTS19, ADAMTS3, ADAMTS5, ADAMTS6, ADCY10, ADCY8, ADIPOR2, ADNP2, ADORA2B, ADRB3, ADRM1, AEBP1, AFAP1, AFG2B, AFM, AFP, AGAP1, AGAP2, AGBL1, AGER, AGTR1, AHI1, AHRR, AHSP, AKNA, AKNAD1, AKR1A1, ALG11, ALG8, ALK, ALPK3, ALX1, AMDHD2, AMIGO1, AMMECR1L, AMY2A, ANAPC1, ANGPTL7, ANKRD17, ANKRD29, ANKRD36B, ANKRD40, ANKRD54, ANKS6, ANKZF1, ANLN, ANXA1, ANXA11, AP1B1, AP3M2, AP3S2, APBA3, APH1B, APOA4, APOBEC3G, APOL1, APOL6, APPL1, ARB2A, ARC, ARHGAP10, ARHGAP17, ARHGAP30, ARHGAP31, ARHGEF10, ARHGEF11, ARHGEF16, ARHGEF17, ARID4B, ARK2C, ARL16, ARL2, ARMC2, ARMC5, ASAH1, ASB4, ASS1, ASTL, ASXL1, ATCAY, ATM, ATOH8, ATP11A, ATP1A1, ATP1A3, ATP2C1, ATP4A, ATP8B4, ATXN2L, AURKB, AURKC, AVIL, AVPR1A, AXIN1, B3GNT4, B3GNT5, B4GALNT4, BACC1, BBS9, BCAP29, BCAS1, BCAT1, BCL11A, BEST1, BFAR, BFSP1, BIK, BIN1, BIRC6, BLVRA, BMP1, BMP2K, BMP6, BMPR2, BNIP2, BOD1, BRCA1, BRCA2, BRD10, BRDT, BRF2, BSDC1, BTG3, BUB3, BUD13, C16orf89, C1D, C1QA, C1QTNF7, C1QTNF9, C22orf15, C2CD4A, C3orf22, C3orf70, C4A, C5orf24, C7, CA3, CACNA1B, CACNA1G, CACNA1S, CACNB3, CACNG5, CAD, CADM1, CADM3, CALB1, CALCB, CALML6, CAMK2B, CAMK4, CAMKK2, CAP2, CAPN10, CAPN12, CAPN14, CAPN2, CASP14, CASP5, CASZ1, CATSPER4, CC2D2B, CCDC125, CCDC137, CCDC144A, CCDC146, CCDC15, CCDC158, CCDC39, CCDC42, CCDC47, CCDC50, CCDC59, CCDC68, CCDC69, CCDC71, CCDC74A, CCDC8, CCDC90B, CCKBR, CCN4, CCNB2, CCNG1, CCT5, CCT8L2, CD19, CD1A, CD1C, CD200R1, CD300A, CD36, CD5L, CD96, CDAN1, CDC42EP3, CDC73, CDH17, CDH23, CDH8, CDK11B, CDK13, CDK15, CDK18, CDR2L, CDS1, CEBPZ, CEL, CELF3, CENPE, CENPP, CENPQ, CEP152, CES1, CFTR, CGN, CGREF1, CHAC1, CHD1, CHMP2B, CHRFAM7A, CHRNA9, CHST5, CHUK, CIBAR2, CIDEA, CIITA, CKAP2L, CLASP2, CLC, CLCA1, CLCN2, CLDN9, CLIP2, CLPTM1L, CLU, CLVS1, CMTM5, CNGB1, CNN1, CNOT1, CNOT12, CNOT6L, CNST, CNTLN, CNTN2, CNTN5, CNTNAP2, COL11A2, COL13A1, COL5A3, COL6A2, COMMD1, COPA, COPB2, CORO2A, COXFA4L3, CPEB1, CPLX1, CR1, CRACD, CRCT1, CREBBP, CRISPLD2, CRTAC1, CRYBA2, CSF2RB, CSGALNACT1, CSMD1, CSPG5, CSRNP3, CSRP1, CST2, CST3, CSTA, CSTF1, CTNNAL1, CTRB2, CTRC, CTSW, CTU1, CWF19L2, CXCL5, CXCR4, CYB5D2, CYC1, CYLC2, CYP1A1, CYP1B1, CYP26C1, CYP27A1, CYP3A43, CYP4B1, CYP4F2, CYP7A1, DAB2, DAGLB, DALRD3, DBF4, DCAF13, DCAF4, DCAKD, DCC, DCHS2, DCPS, DDB2, DDHD1, DDIT4L, DDX1, DDX59, DEF8, DEFB124, DEGS1, DEK, DENND2D, DENND5B, DEPDC5, DGKQ, DHFR, DHRS1, DHX9, DIAPH3, DIPK1A, DIS3L, DIS3L2, DISP2, DLG2, DLG4, DLGAP5, DMRTB1, DMXL1, DNAH1, DNAH7, DNAI3, DNAJA4, DNAJB9, DNAJC16, DNAJC30, DNHD1, DOCK3, DPEP3, DPF2, DPT, DRD4, DTNB, DUSP11, DUSP16, DUSP4, DYNC1H1, DYNC2LI1, E2F3, ECHS1, ECPAS, EDIL3, EDNRB, EEF1G, EEF2, EFCAB5, EGFLAM, EHD4, EID3, EIF3D, EIF4E1B, EIF4G1, ELOVL4, EMILIN2, EMILIN3, EMP2, ENO2, ENOPH1, ENPEP, ENPP3, ENPP6, ENTREP3, EP300, EPHA10, EPHX1, EPHX2, EPRS1, ERAP2, ERCC4, ERG, ERMAP, ESPL1, ESRRA, ETAA1, EVX1, EXD3, EXOC3, EYA1, FABP6, FADS2, FAHD1, FAM114A1, FAM135B, FAM13C, FAM153A, FAM161A, FAM169A, FAM178B, FAM181B, FAM81A, FANCC, FAT3, FBF1, FBN2, FBXO38, FBXO5, FBXW11, FCGBP, FCRL3, FCRL5, FCRLA, FEZF1, FGB, FGF12, FGFR1OP2, FGFR3, FGFR4, FH, FHIP1A, FIGLA, FKBP7, FKBP9, FLNC, FLVCR2, FMNL1, FNBP4, FNDC1, FNIP1, FOXJ2, FOXK2, FOXN3, FOXO1, FOXS1, FRAS1, FRMD3, FRMD5, FSTL4, FUT2, FUT6, FUT8, FUT9, FUZ, FYB2, FZD7, G6PC1, G6PC2, GAB2, GAB4, GABRD, GABRR2, GAL3ST4, GALE, GALM, GALNT3, GALNT5, GAN, GANAB, GARIN2, GASK1A, GATA4, GATD3, GCM1, GCOM1, GDF3, GDI2, GEMIN4, GEMIN5, GGT1, GGTLC1, GIGYF2, GLI2, GLIPR1L2, GLMN, GLT1D1, GMIP, GNAO1, GNAS, GNB1L, GNRH1, GOLGA3, GOLGA6C, GPC2, GPR142, GPR148, GPR18, GRAMD1C, GRB14, GREB1L, GRIA2, GRIN2A, GRN, GSDMC, GSG1L, GSN, GTF2F1, GTF3C3, GTF3C4, GXYLT1, GYPA, GZMM, HAUS2, HAUS5, HAVCR1, HBEGF, HCFC1R1, HCN3, HDAC5, HEATR4, HEBP2, HECTD1, HEMK1, HERC1, HERC2, HES1, HEXB, HHAT, HIC2, HKDC1, HMGCLL1, HNF4A, HNRNPA0, HNRNPAB, HOMER2, HOMEZ, HOXA4, HOXC11, HOXD12, HRNR, HS3ST3B1, HS3ST5, HSF4, HSF5, HSPA4L, HSPBP1, HSPH1, HTN3, HTR4, HTRA2, HUS1B, ICAM3, ICOS, IFI35, IFIT5, IFITM2, IFNA5, IFT81, IGF2R, IGFALS, IGFBP3, IGFL1, IGSF9B, IL16, IL17RC, IL17REL, IL19, IL22, IL2RB, IL31RA, IL6R, IMPDH2, INCENP, INHBE, INPP5F, INSYN1, INTU, IPO11, IRF7, IRF8, ISOC1, ITGA2, ITGA7, ITIH5, ITM2B, ITPRID1, JAM3, JHY, JMJD4, JOSD1, JPH3, JSRP1, KATNIP, KCNA3, KCNAB2, KCNJ1, KCNJ15, KCNK7, KCNN3, KCNQ3, KCNQ4, KCNV2, KDM1B, KDM5A, KDM5B, KIAA0586, KIAA0753, KIAA1143, KIAA1217, KIAA1586, KIAA1755, KIF20A, KIF3C, KIF4B, KIF7, KIR2DL1, KIR2DL4, KIR3DL1, KIR3DL3, KLB, KLF7, KLF9, KLHL1, KLHL22, KLHL25, KLHL38, KLK10, KLK11, KLKB1, KNTC1, KRT2, KRT27, KRT33A, KRT34, KRT38, KRT4, KRT6C, KRT77, KRT78, KRTAP5-8, KSR1, KTN1, L3MBTL3, L3MBTL4, LAG3, LAMB2, LAMC3, LATS1, LECT2, LENG9, LGALS9C, LGSN, LHFPL2, LIAT1, LILRB3, LILRB5, LIMCH1, LLGL1, LMLN, LMOD3, LMTK2, LMX1A, LNPEP, LNX2, LONP1, LPCAT1, LPP, LRBA, LRRC14B, LRRC34, LRRC45, LRRC46, LRRC70, LRRC8C, LRRCC1, LRRFIP1, LRRIQ4, LRRTM3, LSP1, LTF, LYG1, LYPLA1, LZTS2, MACF1, MAGEL2, MAMDC2, MAML3, MAN1C1, MAN2A2, MANBA, MAP2, MAP2K7, MAP3K13, MAP4K5, MAPK6, MAPRE1, MARVELD2, MAST4, MBIP, MC5R, MCF2L2, MCM9, MCTP2, MDGA1, MDN1, ME3, MED1, MED25, MED9, MEGF10, MEGF6, MELK, MFGE8, MFSD6, MGAT4A, MGAT5B, MIER1, MIF4GD, MINAR1, MINPP1, MIPEP, MKI67, MKNK1, MLLT6, MMP17, MMP2, MOBP, MOCOS, MOCS3, MPHOSPH6, MPHOSPH8, MPRIP, MRGPRX3, MRPL34, MRPL35, MRPS11, MRPS2, MRPS5, MS4A6E, MSH2, MSH4, MSH6, MTHFD2, MTIF2, MTMR10, MTMR4, MTMR7, MTRF1, MTUS2, MUC16, MUC2, MUC4, MUC7, MX2, MYF6, MYH1, MYH7B, MYH8, MYLK, MYO15A, MYO18A, MYO1B, MYO1H, MYO3B, MYO9A, MYT1L, NAA25, NADK, NAGLU, NAIF1, NANOG, NANOS3, NAPSA, NASP, NBEAL1, NBN, NBPF3, NCAPG, NCAPH2, NCEH1, NCKAP5L, NCOA3, NDRG1, NDRG2, NDUFB10, NECAB2, NEDD4L, NEIL1, NEK4, NEK9, NEURL4, NF1, NFIB, NFIC, NFIL3, NFKBIE, NHERF2, NIPAL1, NIT1, NLN, NLRC5, NLRP1, NLRP14, NLRP6, NMUR2, NOL11, NOL4, NOMO1, NOP10, NOSTRIN, NPC1, NPC1L1, NPEPPS, NPHP4, NPLOC4, NPY1R, NR2C1, NR2E3, NR5A1, NRBF2, NRBP2, NSUN2, NT5C1B, NTMT2, NTNG1, NTRK1, NTS, NUCKS1, NUDT13, NXF1, NXNL1, NXPH1, ODAD3, ODC1, ODF1, OGDHL, OLAH, OLFM2, OLFML1, OMG, OTOP2, OTUD7B, OTULINL, OVOL2, OXCT1, PACSIN2, PAF1, PAPSS2, PAQR5, PARM1, PARP1, PARP3, PARP9, PBX1, PCARE, PCDHA12, PCDHA5, PCDHB10, PCDHB2, PCDHB3, PCDHGA10, PCDHGA11, PCDHGA5, PCMT1, PCYOX1, PDE3B, PDE4D, PDE4DIP, PDGFC, PDGFRA, PDK1, PDZD7, PEA15, PEG10, PELI2, PER1, PER2, PEX10, PEX11A, PEX5, PF4, PFAS, PFKP, PFN1, PGAP1, PGC, PGD, PGPEP1, PHAX, PHC2, PHF10, PHTF2, PHYHD1, PI4KA, PIGG, PIK3R1, PIP4K2B, PIP4K2C, PITPNM2, PKD1, PKHD1, PKN2, PLA2G2F, PLA2G4C, PLA2G4F, PLAAT4, PLCB2, PLCD4, PLD5, PLEKHA6, PLEKHF1, PLEKHG4B, PLEKHO2, PLIN5, PLOD1, PLRG1, PML, POC5, PODN, POFUT3, POLK, POLR1A, POLR1B, POLR1H, POLR3C, POLR3GL, POM121C, POP1, POTEF, POU2F2, POU6F2, PPFIBP1, PPIP5K2, PPP1R14A, PPP1R1B, PPP2R2B, PPP2R2C, PPP5C, PRDM10, PRDM16, PREPL, PREX2, PRG2, PRIMA1, PRKCA, PRKCD, PRKCH, PRLHR, PRNP, PROCA1, PROCR, PROX2, PRPF31, PRR4, PRTFDC1, PRTG, PSAT1, PSG3, PSG6, PSG8, PSMC5, PSORS1C1, PTCD3, PTCRA, PTGS2, PTK2B, PTPMT1, PTPN7, PTPRQ, PTRH2, PXDN, QRFPR, QRICH1, R3HCC1, RAB34, RAD51AP2, RAD54L, RADIL, RAI1, RALGAPA1, RAMP1, RANBP2, RANBP3L, RANBP6, RAPH1, RBM25, RBM27, RBM8A, RBMS1, RBMXL1, RBP1, RDH14, RDH5, REG3A, RETSAT, RFTN1, RGPD3, RGPD4, RGPD5, RGPD8, RGR, RGS18, RGS19, RGS7BP, RGS9, RHOBTB2, RHPN2, RILP, RIPK4, RNASE9, RND2, RNF111, RNF113B, RNF125, RNF13, RNF135, RNF144B, RNF157, RNF220, ROBO2, ROCK1, ROPN1L, RP1, RPAP1, RPL17, RPL5, RPTN, RPUSD1, RRP12, RRP15, RRP7A, RSPH4A, RUNDC3A, RXFP2, S100A8, SAA4, SAFB, SALL1, SAMD9, SAMM50, SCARB1, SCEL, SCN3A, SCN8A, SCRIB, SDAD1, SDR42E1, SEBOX, SEC24D, SECISBP2L, SEMA3D, SEPTIN10, SERINC4, SERPINB3, SERPINB4, SERPINI2, SETD1A, SETDB1, SF3A1, SGCG, SGSM3, SGTB, SH2D4B, SH3BP4, SH3GL1, SH3RF2, SHC4, SIGLEC12, SIRPB1, SIRPB2, SLA2, SLAIN1, SLC10A1, SLC12A2, SLC13A3, SLC17A4, SLC17A9, SLC19A2, SLC1A4, SLC22A11, SLC22A16, SLC22A24, SLC22A25, SLC22A4, SLC22A7, SLC25A38, SLC26A11, SLC29A1, SLC29A4, SLC2A13, SLC2A2, SLC30A3, SLC36A2, SLC38A3, SLC39A14, SLC44A1, SLC44A3, SLC5A10, SLC6A15, SLC6A4, SLC7A11, SLC7A4, SLC7A8, SLC8A3, SLCO1B3, SLFN5, SLFNL1, SLURP1, SMC2, SMC4, SMTN, SNAPC4, SNCAIP, SNTA1, SNUPN, SNX2, SNX24, SNX30, SORBS2, SORCS1, SORD, SOST, SOX8, SP1, SP140, SPAG11B, SPARC, SPATA2, SPATA31H1, SPATS2, SPDEF, SPINK5, SPINT1, SPINT4, SPOCK1, SPPL2A, SPTAN1, SRMS, SSBP1, SSC5D, SSH2, SSH3, SSNA1, SSPN, ST13, ST8SIA1, STAG1, STAM2, STARD5, STAT6, STEAP3, STK4, SUCLG2, SUN2, SUPV3L1, SUSD2, SYCE1L, SYCP3, SYNCRIP, SYNJ2, SYT4, TAAR2, TACC2, TAF1D, TAGAP, TANC2, TAOK2, TARM1, TBC1D1, TBC1D12, TBC1D23, TBC1D3C, TBC1D3G, TBC1D3H, TBC1D8, TBX6, TBXAS1, TCF12, TDG, TDRD5, TEAD4, TEDC2, TEK, TEKT4, TELO2, TEX10, TEX101, TF, TFAP2E, TFF3, TG, TGIF1, TGM7, THBS1, THEM4, THPO, THSD7B, TIE1, TIMD4, TLN1, TLX3, TMBIM4, TMCC1, TMEM119, TMEM125, TMEM163, TMEM177, TMEM200C, TMEM52, TMEM61, TMEM71, TMEM79, TMPRSS7, TMPRSS9, TMTC1, TNFSF11, TNK2, TNN, TNNI3K, TNP2, TNRC6B, TOE1, TOLLIP, TOM1, TOP1MT, TOP2B, TP73, TPM2, TPO, TPRKB, TPSB2, TPTE2, TRAF3IP3, TRAF5, TRAK1, TREML1, TRIM11, TRIM2, TRIM22, TRIM36, TRIM38, TRIM45, TRIML2, TRIO, TRIP11, TRIT1, TRNP1, TROAP, TRPC3, TRPV3, TSEN2, TSHZ3, TSKS, TSLIG3A, TSNAXIP1, TTC12, TTC14, TTC21B, TTC27, TTC31, TTC39A, TTLL12, TTLL3, TTLL9, TUBGCP2, TUFT1, TXN2, TXNDC17, TXNRD2, TYRO3, TYW2, UBA7, UBE2D3, UBE2D4, UBE2O, UBE2U, UBQLN3, UBXN4, UBXN6, UCK2, UCKL1, UGGT2, UGT1A1, UGT2B11, ULBP3, ULK1, UNC119, UNC5A, UNK, UPF1, USP24, UTS2R, UVRAG, VAC14, VAX1, VCAN, VCL, VEGFC, VNN1, VPS13A, VPS26B, VPS35, VPS45, VSIG10, VXN, WDFY2, WDFY3, WDFY4, WDR19, WDR27, WDR31, WDR43, WDR47, WDR49, WDR54, WDR75, WDR89, WDTC1, WFIKKN1, WIPF2, WNK2, WNT1, WNT6, WNT7B, XIRP1, XIRP2, XPO1, XRN1, XRRA1, YARS1, YEATS2, YIF1A, YIPF7, YTHDC1, YTHDC2, ZBTB24, ZC3H18, ZC3H4, ZC3H8, ZDHHC24, ZEB2, ZFP90, ZFPM1, ZG16B, ZNF132, ZNF14, ZNF18, ZNF214, ZNF221, ZNF257, ZNF268, ZNF292, ZNF300, ZNF354A, ZNF365, ZNF398, ZNF418, ZNF419, ZNF438, ZNF491, ZNF492, ZNF493, ZNF512B, ZNF525, ZNF532, ZNF556, ZNF558, ZNF563, ZNF566, ZNF587, ZNF609, ZNF638, ZNF644, ZNF660, ZNF677, ZNF678, ZNF697, ZNF700, ZNF704, ZNF713, ZNF721, ZNF761, ZNF773, ZNF790, ZNF799, ZNF808, ZNF844, ZNF846, ZNF860, ZNF880, ZNF91, ZP1, ZSCAN10, ZSCAN20, ZSWIM5, ZWILCH, ZXDC

Column: can-21-0086_table_st2_suppst2.xlsx-Table_S2D-gene
Genes (349): ABCA2, ABCF3, ABL2, ACACA, ACTR1B, ACTR2, ACVR1, ADAMTS6, ADCY10, ADNP2, ADRM1, AFG2B, AKNA, ALK, ALPK3, AMDHD2, ANAPC1, ANKS6, AP1B1, APBA3, APOL1, APOL6, ARB2A, ARC, ARID4B, ARK2C, ARL16, ARL2, ARMC5, ASAH1, ASS1, ATOH8, ATP8B4, B3GNT4, BCL11A, BIN1, BIRC6, BMP1, BMP2K, BMPR2, BNIP2, BOD1, BRCA1, C1D, C1QTNF7, C5orf24, CAD, CAMK4, CCDC125, CCDC137, CCDC68, CCDC69, CCNG1, CDC42EP3, CDK18, CDR2L, CDS1, CEL, CENPP, CEP152, CGREF1, CHD1, CKAP2L, CLCN2, CLVS1, COMMD1, CORO2A, CRISPLD2, CSMD1, CSRNP3, CSTF1, CTNNAL1, CXCR4, CYB5D2, CYC1, CYP27A1, DBF4, DCAF13, DCAKD, DCPS, DDX59, DEGS1, DHFR, DIS3L, DNAJA4, DNAJC30, DOCK3, DPEP3, DPF2, EDNRB, EHD4, EIF4G1, ELOVL4, EMILIN3, EPHX1, EPRS1, ERAP2, ESRRA, EXD3, EYA1, FABP6, FADS2, FAM153A, FAM161A, FAM169A, FAM178B, FANCC, FBXO38, FGF12, FHIP1A, FNIP1, FOXK2, FRMD3, GALNT3, GALNT5, GAN, GEMIN4, GEMIN5, GGT1, GMIP, GSDMC, GTF2F1, HAUS2, HBEGF, HCFC1R1, HCN3, HEMK1, HERC1, HERC2, HHAT, HNF4A, HNRNPA0, HRNR, HS3ST3B1, HSF4, HSPA4L, HTRA2, HUS1B, IFI35, INPP5F, IPO11, ISOC1, ITGA2, JMJD4, KCNK7, KDM5B, KIAA0753, KIAA1755, KIF4B, KLF9, KLKB1, L3MBTL4, LECT2, LHFPL2, LIAT1, LMLN, LNPEP, LONP1, LPP, LRBA, LRRC14B, MAGEL2, MAML3, MAN2A2, MAP3K13, MAPK6, MARVELD2, MAST4, MBIP, MCF2L2, MDGA1, MED1, MFSD6, MIF4GD, MINPP1, MKNK1, MLLT6, MOCOS, MOCS3, MPHOSPH8, MPRIP, MRPS2, MRPS5, MSH2, MSH6, MTHFD2, MTIF2, MTRF1, MUC2, NAGLU, NASP, NBN, NCEH1, NCOA3, NEK4, NEURL4, NF1, NFIC, NOMO1, NOP10, NPC1, NPEPPS, NR2C1, NRBP2, NSUN2, ODC1, OTUD7B, OXCT1, PBX1, PCDHA5, PCDHGA11, PCDHGA5, PDE4D, PDE4DIP, PDGFC, PDK1, PER1, PGAP1, PGPEP1, PHF10, PIK3R1, PLA2G4F, PLRG1, POC5, PODN, POLK, POLR1A, POLR1B, POLR3C, POP1, PPFIBP1, PPIP5K2, PREPL, PRKCA, PRNP, PROCR, PSMC5, PTCRA, PXDN, RAD54L, RANBP2, RBM25, RDH14, RDH5, RHOBTB2, RNF125, RNF135, RNF157, RNF220, ROCK1, RP1, RPAP1, RPL17, RRP7A, SALL1, SAMM50, SCRIB, SEC24D, SEPTIN10, SERPINB4, SETD1A, SGTB, SH3GL1, SLAIN1, SLC10A1, SLC12A2, SLC19A2, SLC22A4, SLC26A11, SLC39A14, SLC7A11, SLC7A4, SLC8A3, SLFN5, SLFNL1, SLURP1, SMC2, SMC4, SNCAIP, SNTA1, SNUPN, SNX24, SORD, SPARC, SPATA31H1, SPINT1, SPPL2A, SPTAN1, STK4, SYCE1L, TANC2, TBC1D3G, TBC1D3H, TBX6, TCF12, TDG, TDRD5, TELO2, TGIF1, THEM4, TLX3, TMEM125, TMEM177, TMEM79, TNK2, TNN, TNRC6B, TOM1, TOP1MT, TRAK1, TRIO, TRIT1, TROAP, TSLIG3A, TSNAXIP1, TTC14, TTC27, TTC31, TTLL12, TUFT1, TXNDC17, TYRO3, UBE2D3, UBXN6, UCKL1, UGGT2, UNK, VPS35, VPS45, VSIG10, VXN, WDR19, WDR75, WFIKKN1, WIPF2, WNK2, XPO1, YTHDC1, ZC3H18, ZFPM1, ZG16B, ZNF18, ZNF214, ZNF563, ZNF609, ZNF638, ZNF704, ZNF846, ZWILCH
